Paper: PMC3113274
Gene lists read by software from the paper's tables and supplementary files (Rummagene). Names were converted to human gene symbols, whatever the organism studied; row order is not kept.

Column: mjhid-3-1-e2011019.nxml--Mutated_Gene
Caption: classes, namely, genes encoding hematopoietic transcription factors or proteins that regulate cytokine signaling pathways (**Table 2**)  Frequency of gene mutations in AML de novo and t-MNFLT3 (ITD)FLT3 (TKD)NRASKITD816MLL (ITD)RUNX1TP53PTPN11NPM1CEBPAJAK2V617FIDH1/2TET2ASXLEZH2
Genes (8): CEBPA EZH2 NPM1 NRAS PTPN11 RUNX1 TET2 TP53
